Paper: PMC13625653
Gene lists read by software from the paper's tables and supplementary files (Rummagene). Names were converted to human gene symbols, whatever the organism studied; row order is not kept.

Column: v1.xml-Table_1-a_Target; v1.xml-Table_7-Target; mmp2mol_si_final_bbag548.docx-0-aTargets; mmp2mol_si_final_bbag548.docx-1-Target; mmp2mol_si_final_bbag548.docx-2-aTarget; and 5 more
Genes (9): KAT6A, AR, ESRRA, BRD4, PDE5A, PARP1, F2, VDR, HMGCR

Column: v1.xml-Table_2-a_Target
Genes (5): F2, AR, PDE5A, BRD4, PARP1
